Source: Rummagene, which extracts columns of genes from supplementary tables. Genes are given as human symbols even where the study used another organism, and not in the table's order.

Genes (32): ACE2, ADGRG7, AKR1B10, APOA4, ARL14, BRINP3, C3orf85, CEACAM20, CPO, ENPP7, ERICH4, FADS6, GDA, IL13RA2, LCT, MEP1B, MGAM, MME, MMP1, MS4A10, MTTP, MYRFL, RBP2, SLC13A1, SLC23A1, SLC28A2, SLC5A12, SLC6A19, SLC6A4, TMEM252, TYRP1, UGT2A3
Column: f1000research-12-156060.nxml--Ensembl_ID
Caption: primary SI-NETs included: “pathways in cancer,” “chemical carcinogenesis,” and “viral carcinogenesis” ( Figure 5; **Table 4**)  Top differentially expressed genesLINC02389Y_RNARPL21P99LCTRBP2SLC5A12SLC28A2 ENSG00000137860APOA4ERICH4SLC13A1MS4A10MGAMMEP1BEGFR-AS1SLC6A4 ENSG00000108576MMETYRP1TMEM252ACE2ENPP7C3orf85SLC6A19BRINP3AKR1B10CEACAM20MMP1UGT2A3ARL14ADGRG7FADS6MTTPCPOSLC23A1GDAMYRFLIL13RA2

Genes (30): ACE2, ADGRG7, AKR1B10, APOA4, ARL14, BRINP3, C3orf85, CEACAM20, CPO, ENPP7, ERICH4, FADS6, GDA, IL13RA2, LCT, MEP1B, MGAM, MME, MMP1, MS4A10, MTTP, MYRFL, RBP2, SLC13A1, SLC23A1, SLC5A12, SLC6A19, TMEM252, TYRP1, UGT2A3
Column: f1000research-12-156060.nxml--Symbol

Paper: PMC10632590
